Source: Rummagene, which extracts columns of genes from supplementary tables. Genes are given as human symbols even where the study used another organism, and not in the table's order.

Genes (27): ACE2, BSG, CCR9, CXCR6, FYCO1, IFNAR1, IFNAR2, IFNG, IL6, IRF3, IRF7, IRF9, LZTFL1, MIF, RAG1, RAG2, SLC6A20, STAT1, STAT2, TBK1, TICAM1, TLR3, TMPRSS2, TMPRSS4, TRAF3, UNC93B1, XCR1
Column: pme-2021-0132.nxml-Table_1-ENSG_ID; pme-2021-0132.nxml-Table_2-ENSG
Caption: identify which immune genes are associated with other disease phenotypes (Supplementary Figure 1 & **Table 4**)  Gene-disease associationsACE2TMPRSS4TMPRSS2CCR9IFNGCD147/BSGCXCR6FYCO1IL6LZTFL1MIFSLC6A20XCR1IFNAR1IFNAR2IRF3IRF7IRF9STAT1STAT2TBK1TICAM1/TRIFTLR3TRAF3UNC93B1RAG1RAG2

Paper: PMC8919975
